Paper: PMC9669639 (part 2 of 3)
Gene lists read by software from the paper's tables and supplementary files (Rummagene). Names were converted to human gene symbols, whatever the organism studied; row order is not kept.

Column: mmc2.xlsx-shared-DEGs-3-1579-Unnamed_7
Caption: identified at day 0, 7 weeks, 14 weeks, and 28 weeks, respectively (Figure 4A; **Table S4**)  Table S4. Bulk RNA-seq analysis, related to Figures 3 and 4
Genes (1487): APPBP2, ZNF12, SOCS5, VPS36, JAKMIP2, CREBZF, LIMS1, TENT2, LIN37, FBLL1, SEC11C, MRPL28, DECR2, INTS15, SPOPL, TMX4, TFR2, SDE2, EPN2, FAM91A1, LSM2, EMC8, INPP5F, HAPLN2, WASHC3, CCNT1, PMF1, NUDCD2, ACOT4, PLCH2, CLEC2L, MAF1, VPS16, UBE2Q2, CRYAA, YIF1B, TMED8, HBQ1, ITGA4, MPP1, GOLIM4, LATS2, FAM216A, ACAP2, UBC, TRPC1, UQCC6, MAP3K7, C19orf73, NLRX1, ZMYND19, ERN1, NDUFS7, GTF2F2, PLS1, WIF1, CBLB, ATP1B3, NUDC, DIPK1B, PITPNM1, VAMP7, MIB1, EML4, DRC11, NF2, CEBPA, ZNF800, MIGA1, HBP1, CSNK2B, AP4B1, ITPR3, FYTTD1, CACNA2D1, MCRIP1, SPRED1, LDB1, GALNT7, MPHOSPH10, U2AF1L4, ANKRD33B, LRRC75A, DOK7, MIA3, SS18L2, IGFLR1, IMPG2, MOCS2, NUFIP2, MNAT1, C21orf91, EVC, SAC3D1, PHC3, RFC4, NABP2, MVK, PRKAA1, TAF10, MRPL47, EIF3L, ATP5F1D, PIK3R1, DRAM2, FMR1, MICALL1, ZHX1, MIER3, VCPIP1, SS18, PPP1CB, SOS2, NDUFC1, RSPH3, TEAD1, RAMP2, SLC39A10, VPS4A, PPP1R12A, BID, PCDHGB6, SENP3, REEP3, CERKL, PYROXD1, PSMA3, CUL5, FBL, SDC2, AKT2, AKAP9, JMY, SLC16A7, DSTYK, CWC15, SNW1, ITGA2, CCPG1, TMEM215, HELZ2, MYPOP, COX17, PTPRG, PCDHB6, WASHC4, GATD3, RALY, C4B, PLOD2, CLDN1, CREBRF, VEZF1, ZDHHC21, MTCH1, FGF2, ZNF687, MORC3, TCEANC2, FAM229B, TET2, SMAD5, ZNF644, NPIPA2, IL4R, DIRAS2, ACOT7, ADCK2, TJP1, SHISA4, POLR2K, HSD17B12, FBXO28, CALM3, SLC2A13, SNX32, PEX5L, DDHD2, ATAT1, MAML2, MON1A, NDN, HMBOX1, PPL, TCEA2, GLIS2, RMDN2, COXFA4, PIGN, RIOX2, PHPT1, TIPARP, LOC728743, TRHDE, RORA, SLX4IP, PSMA7, DOCK1, PCDH9, FAM135A, FRMD6, DPYD, FRRS1L, UGCG, PPFIA1, DIXDC1, SLC41A3, RAB26, POFUT3, LCMT1, PMVK, BACH1, USP19, SLC25A43, GFRA1, SRP14, CGREF1, TMED7, ZNF655, AGRN, UACA, RUNDC3A, PHKG2, SPTBN5, NUP85, CLCN3, SSU72, PAXX, ZNF226, FUT1, CSGALNACT2, ZNF710, EIF1, ATP11A, SLC1A7, SNRPG, PPM1A, RCBTB2, SRSF11, TOMM22, LPP, RIMOC1, MT-CO1, PKD2, ARL15, DCTN6, TMEM183A, CEP135, JMJD1C, CDC14A, SLC7A2, TTC9B, NCOR2, SSB, BBS10, MRFAP1L1, NDUFA11, NOTCH2NLB, DNAJB14, PFDN4, WWTR1, DCAKD, ZDHHC11B, RASA1, RAB21, NFATC4, TSPAN9, PSMD3, ZSCAN23, SAV1, HRAS, SIK2, CALM2, NAA50, ARHGAP42, ARPC3, THTPA, ERG28, FSCN2, ITCH, ZEB1, PTMS, SEMA3F, PDCD5, FXYD6, DENND2B, ASIC1, ZFP69, METTL5, ENSA, NPIPA1, PHGDH, PCIF1, DNM2, ZNF281, RNF167, SLC38A9, IDH3G, WDR83OS, TMEM59L, TRAPPC1, PCMTD2, PIK3C2A, STON2, USP53, DLG1, RTL8C, SLC4A7, ST3GAL3, NTHL1, TLN1, SLAIN2, ROBO3, ZNF711, PCDHB15, COA3, TBCA, TSG101, FBN1, FAM114A2, MYL6B, RPL39L, STXBP2, MMP17, YAP1, FUNDC1, CDC50A, DDT, TM9SF2, MRPL20, CDC73, HDHD5, ACAA1, UBE2D2, MRPL4, SEMA3C, PIKFYVE, BCS1L, EML3, HLA-DOA, ABCA1, ZNF429, HSPA13, NDUFAF5, CDK11B, RAE1, COA5, UBE2I, ZNF469, EPHA8, WDR26, LAMP2, MFAP3L, ZNF587, HIPK3, TMEM245, ZSWIM7, DCTN3, TSGA10, MBNL2, MDFIC, ZNF415, CADM2, SMIM20, CTBS, NTSR1, DUS2, WDR31, DGAT1, RPS6KB1, C5orf63, ARL2, KLHL20, TAMM41, NFIX, HSBP1, SNX4, DLAT, ALKBH7, CFL1, PKN2, BRMS1L, COA1, PJA1, OTUD4, WDR35, GRHPR, EPB41L2, ENPP4, LONRF3, LTN1, TFEC, GAL3ST4, ASPHD1, UQCRC1, DYNC2H1, IP6K2, MOB1A, IDH3B, MAP3K1, GNGT1, HPS5, SLC6A15, HIPK2, ADK, C6orf120, UHMK1, CLOCK, ANTXR2, CTDSPL2, PCBP4, BABAM1, NICOL1, TENT4B, CEBPG, HINT2, TMEM132E, DCPH1, STT3B, RASGRF2, LAMTOR1, MRPS22, ATP5PD, RAB3GAP1, PIGC, MAGEH1, TMEM198, VCF2, HSD11B1L, IRS1, VGLL4, TLE4, IKZF2, VRK3, SLC7A8, TOGARAM1, GTF2A2, RIOK3, YY1, EFR3A, HIVEP1, INTS2, CPTP, SEC24A, PTPN13, KCTD13, IBTK, SLX1B, OCIAD1, MT-ATP6, ANP32A, PSMF1, SCYL2, BCAR1, MUTYH, LOC102723728, PDXP, ADAM28, FZD6, TSR3, NOTCH2NLA, PBX4, POLA2, CERT1, ACTR2, UBE3C, PRDM10, SCAF11, GULP1, HNRNPUL2, CCDC142, TRIM52, TMOD3, GAB2, DDTL, MTMR6, ATP13A3, ZNF462, MDH2, ZGLP1, TANC1, ERV3-1, LAMB4, C5orf24, ZNF417, ARL13B, PPP4R2, ZNF575, ZBTB44, MCFD2, GHDC, MPST, SERGEF, GTF2A1, DYNLRB1, PLEC, C1orf122, TSPAN19, GLI4, PHF6, PINLYP, CADM1, SLC25A24, GABARAP, VDR, TMEM158, DPH7, HCFC1R1, LARP1, TPD52, ZNF141, DPY19L4, BTBD3, LDOC1, SP4, KISS1R, CNGA1, CCM2, ANKRD33, PRMT8, LPAR2, NPTXR, LZTS2, HYOU1, ZNF267, HS2ST1, TTC1, CALCRL, RCVRN, VPS13C, UTRN, ATF2, KAT2B, ENTPD6, EID2B, CHM, POU2AF3, ZNF253, INAFM1, AP1M1, SF3B6, EPC2, SUGT1, ACAD11, CPD, ANKRD53, AMFR, EFTUD2, USF2, RPL26L1, HAP1, KLC1, CBS, ATP6V1D, TMEM120A, MICOS13, RTL8A, CYP11A1, MYO9B, BMP3, RAB39A, ROCK1, PDE9A, TMEM203, GNG13, UNK, ZFYVE19, ATP5MC3, NUP58, TMEM81, ATXN7, DBT, RTN2, SYNJ1, TULP1, PEX16, CNP, RBMS1, PCDHA12, MAGOH, HMBS, POLR2M, CYLD, TSTD2, PRKAR1A, BMP2K, RP1, NDUFAF2, ZBTB11, C4orf33, ARID1B, PRKG1, CASD1, IFT25, P2RY1, TMEM176B, MED27, ABHD13, CRYBG3, CFAP97, KLHL22, ARFGEF2, VWA8, KLHL28, HECTD1, KCND2, AKAP8L, TMEM240, FLOT1, DPY19L1, NIPAL1, ZNF580, MPP3, CERS5, PCDHGA10, TPCN1, GCLC, CAMK2N2, ZBTB38, PTPRU, ZFAND4, GABPA, USF1, RAB27B, CAMSAP2, IFT80, HSFX1, PRAF2, NR3C2, CAND1, CEP15, STXBP5, SMIM14, LAMTOR5, ARL17B, XRN1, SUFU, ATP11B, SMURF2, CASKIN2, UNC5B, CBFB, ARHGAP5, M6PR, GPR160, MT-ND6, SSBP2, ARSK, RAB3D, PLXNB2, BEGAIN, CLCN7, MBNL1, CRIPT, VPS37D, MAP4K3, SPOCK1, CHD9, SLC8A1, SLC24A1, SPAG16, ZBTB34, TBCEL, HLCS, TMEM176A, FER1L5, HEXD, TRPM7, WDFY1, MYBL2, LGI4, VAV3, PTPN21, SLC19A2, TUBG2, SRSF12, AFF4, GASK1B, SACM1L, ERCC1, TMX3, PPP2R2D, AGL, CARS2, ARL8A, SLC48A1, LHX3, LYPLA1, TRAF7, CLPP, ARHGEF40, AKAP11, NR2C2, MECP2, GABPB1, CCT2, ACTA2, ODC1, CNTN1, AKR1B1, NUP88, OSGEP, INTS11, NISCH, MED13, SPIN2B, SULF1, CCDC85C, NAB1, SNRNP70, RBIS, AK2, TALDO1, CACNB1, CLIC4, NEUROG2, SP3, JAG1, SLC12A6, RNASET2, SDHAF1, LSM5, PPP2R1A, SEC23A, TMEM135, CPEB2, COG7, IMMP1L, PIH1D1, CDC42, GPATCH8, MTIF3, SATB1, ZBTB41, MYO15B, ABCD1, MAT2B, SOX15, SEPSECS, NAMPT, CRACD, VPS26B, AVPR1A, ATM, ZNF233, RAB3A, CHST1, DEXI, MCTS1, SMIM17, CEP350, FRS2, NYAP2, STK4, ERCC4, BOD1L1, KLF5, CUL4A, TRAPPC8, ADAM8, SLC25A36, NCEH1, ERRFI1, TEC, RAD50, EDIL3, ZC3H7B, EEA1, NT5M, SKIC2, GNL2, BAZ2B, FUNDC2, CCDC89, TMEM160, CAPN7, ASGR1, B4GALT2, MAN2C1, PARP10, NR4A2, GTF2B, PARD6B, CFAP418, ICAM1, PFDN6, EIF2AK2, TMEM67, PROB1, NHLH1, DAD1, ORC3, NEXN, DYNLT1, NCKAP1, KANK3, WAPL, PPID, UBE2L3, CCDC117, SFRP2, RTN4R, KANSL1L, ZNF517, PFDN1, KCTD9, HDAC3, TAF1L, LYSMD3, AUP1, COX5A, MSRA, ZZZ3, TNKS2, ZFR, TIMM8B, APCDD1L, MSRB2, CWC27, FLNA, GABRR3, FSTL5, CMTM1, SAMD4B, SGMS2, ATRIP, PEAK1, PRPF6, RFX7, SECISBP2L, TOP6BL, PEAK3, KGD4, MT-ND4, NDUFB6, ZDHHC8, CSTF2T, SSH3, ITSN2, HS3ST5, ASPH, SH2D5, ATG2B, REL, MAD2L2, HIPK1, CFAP20, SNTB2, TMX1, SLC2A9, PLEKHF2, RARA, DENND4C, RNF144B, SLC27A3, MOSPD3, DDX60, LYST, SLK, MT-ATP8, CCDC68, ATP6V1H, ACBD3, NUTF2, BMERB1, KLHL8, TBC1D23, LCNL1, YOD1, PCDHAC2, FAM32A, MAGED4B, ACHE, ZFP3, SNX13, CORO7, SOCS6, PCNX4, ARFGEF1, KLHL27, PTPRD, ZNHIT3, TTLL1, FAM163B, CD2AP, MVD, LRGUK, ANKEF1, LNX2, PARP6, STARD3NL, SHBG, GSKIP, UBE2W, OXR1, KCNH6, MYL9, THEM6, NETO1, STK32C, SLC35A5, POC5, NUBP2, PLAG1, FAM50A, ZNF227, AHDC1, SLC5A3, DDX47, ADD3, RPP30, ZMPSTE24, ITGAV, GGN, ANKRD50, SOS1, CCBE1, MLF2, ZNF654, ZNF827, LAMA5, GSK3A, POLM, USP32, SLC71A1, EI24, TAPT1, TAC3, PHF10, INSL3, ACD, SFXN4, HAPLN4, SIRT1, RASSF7, MTMR1, ZDHHC17, POLD2, NPHS1, OARD1, MED13L, ZNF18, ALKBH3, KIF1C, LCA5, CHUK, NME4, FAP, FAHD2A, VPS8, UBXN4, ZC3H12C, MOSPD2, MAP4K5, PLEKHA1, MT-CO2, ABCA5, ALKBH5, RASSF9, TMEM181, ZNG1E, YES1, RAB24, MRPS31, TAF9, FKBP3, ESYT1, USP38, DENND4A, NAA30, PXMP2, TSSC4, PLEKHJ1, PSMD13, ANKRD17, VEGFB, TWF1, DR1, YIPF1, ARL5B, MINPP1, CHCHD5, FAM120A, ARHGEF12, FXYD7, MAPK6, OTUB1, PAAF1, KHDC1, HFE, GXYLT1, HPCAL1, ARL3, ARK2N, ELOF1, ARID2, SLC25A1, EGFR, PRDX4, FNIP2, NSUN5, THOC1, STAT1, ATP1B1, RCBTB1, RAC1, ZMYM1, GPRIN3, LRRC61, CENPM, RNF10, SMARCD3, EIF3I, RAX, MKNK2, DIABLO, FIGNL1, PTGS2, FBXO10, ATP7A, AFF1, TWSG1, PTOV1, C3orf38, PSMD14, UBE2Q1, PLEKHO1, TESC, SLITRK5, COPS8, TRAPPC4, LIG4, MRPL41, CDKN2B, SLC26A2, CHD6, FSD1L, BNIP2, AHR, YPEL2, COX6C, TOX2, FAM89B, TMEM201, CLDN12, ERI3, RELCH, ITGB1, EVL, LATS1, ATP5F1B, TMEM242, PDZD2, ACTR1B, EDEM3, CBX6, VPS4B, FNIP1, STAM, ZNF821, TMEM220, B3GLCT, HIF1A, TMEM35A, STK38L, ZNF467, EML5, CRIM1, TMEM244, WDR54, ZNF441, NPIPA9, SUCO, DSC2, G3BP1, CLIP3, NRIP1, SPOCD1, RNF11, RP2, SRA1, OAZ1, SLC30A7, FAM43B, UBL7, TTC22, PLEKHG4, WNK1, FAM174B, AGFG1, ARFIP1, TLE3, CACYBP, CDC123, AURKAIP1, MSL2, BCL2L13, LZTFL1, H3-3A, ELOC, CTR9, BRI3, RIC1, PCDHA4, CRX, PLIN5, SMARCA1, STX10, PODNL1, DGCR6L, CPT1A, MARCHF7, ENY2, ASH1L, IFT38, TRMU, LRCH4, COL12A1, PLA2R1, TAGLN3, SLC25A46, UQCC2, MRPL18, MICAL1, HAUS1, CDK5RAP3, MRPL58, CPAMD8, ESS2, CWF19L2, BBIP1, PDE5A, FAF1, CANX, PAFAH1B3, MRPL22, CCSER2, LYG1, CIAO2A, PLCB4, CHRD, ADGRL3, PIAS1, ETNK2, NSMCE1, RNF5, PCNX1, ASPRV1, TP53INP2, LGR4, ZFAND2B, PSMA4, TCP11L2, SLC22A15, PDAP1, NENF, STRN3, CDK5RAP1, NDUFB4, DIPK2A, CHMP4B, ZNF391, POLDIP2, TMTC2, RSRC2, GTF3C1, SLFN5, SLMAP, USP8, OTUD7B, NECTIN3, ZFP91, LAMTOR4, RNASEH2C, TRIM2, UBE2M, ERICH1, SPIN1, PDCD6IP, MAP3K2, LOC102724023, GFM1, LRP5, PSMD6, CPEB4, CCT3, ILDR2, NAXE, CD37, RAB30, MKKS, PSD4, SVBP, DPY19L3, ENTPD5, REX1BD, IK, HPCA, CNPPD1, FH, MFSD2A, NDUFB10, PPP1R1A, ZNF148, LSR, BCL7C, ATP5F1C, MANF, MDH1, ZNF608, SLCO3A1, CABP1, ZNF813, PAWR, CA9, ANTXR1, SPOCK3, SLC9A3, FGD6, SYT5, IKZF5, RNF2, RASSF8, TRIM26, PIN1, UPF1, ARHGAP18, RB1, PREPL, SLC71A2, TPI1, LARP4, ACBD5, NFKBIE, DENND1B, MRPL33, MRE11, CERS1, TOMM5, ABLIM1, LCORL, PLEKHM3, CENPT, MT1F, CORO1A, EBP, GOLGA7B, KCTD12, MAGED4, MEIS3, QTRT2, CNIH2, TLE5, CCNH, RING1, CFAP36, MANBAL, ZDHHC20, EPM2AIP1, PPP1R2, DMTN, CNTLN, PRRC2C, NDUFB3, SURF1, TNIK, TUBGCP2, NACC2, PLCD3, NDUFS8, AKR1A1, NMB, SGF29, SACK1G, ARL6IP4, SLC45A4, GLRX5, C18orf21, TMA7, ERH, EIF3K, SKI, PLCXD1, SKIL, KIF5B, CCDC66, TMEM209, MT-ND1, DICER1, ERLIN2, CUTA, CTU1, LUC7L, TBL1XR1, VAMP2, DCXR, KCNF1, FNDC3A, ARL5A, CUEDC2, TLK1, LRRC37A, TRIM23, YTHDF3, C1GALT1, NR1D2, CSNK1A1, SLC4A2, IFT54, TRAPPC10, USB1, TLE2, ATP5MG, ATE1, SHB, MTFR1L, YDJC, THOC7, ZC3H4, GALNT1, RPS7, MZT2B, HOOK1, NPIPA7, EEPD1, EPPK1, NDUFV1, VPS29, NCOA2, CNTN3, COPRS, PDE4DIP, GOLPH3, FEM1C, C1QL1, TOR3A, RABL2A, COPS6, SAMM50, MIIP, GRAMD1C, POTEE, KMT2C, CCND1, TGFB2, SESN3, SREK1, RASA2, EIF3A, WWP1, SUZ12, ERBIN, PSMB3, BICD2, BRWD3, TOR2A, MRPS6, PRKAR2A, RAB33B, SGPP1, IFT140, DTYMK, FLAD1, FBXO30, GNB3, ABCB6, APOOL, PAF1, PRMT2, SSX2IP, REV3L, G3BP2, SAP18, ZDHHC2, FAHD2B, LRRC37A2, CYP2D6, GCC2, GTF3C5, PRKAA2, PTGR1, ZNF592, PROX1, UTP18, SUMO1, ANKRD35, CLTB, COMMD6, PARD6A, ATP2B1, PDGFD, SNX18, PLA2G4A, WDR36, ZNRF2, SLC35F5, SLC45A1, IPO7, UQCRB, C4A, TAGLN, COPE, FGF7, PCYT2, NPR2, DCTN2, ABCA2, NPIPA3, GALNT9, SEMA3D, USH2A, GMCL1, MT-ND2, PRKD3, MATCAP2, METTL18, IMPA1, R3HCC1, NIPSNAP3A, PSMA5, INTS12, CEP164, SPSB3, ARRB2, RNF111, TUBB, GRM6, SSRP1, RPE, GABRB1, H1-10, MCM8, ZBTB26, SPCS3, GRIN2C, XPO4, INSYN1, METTL26, THSD7B, RHBDF2, IREB2, B3GNT5, DNAJC8, RASGEF1B, SPTBN1, NIN, CCDC126, ERAL1, TMEM14A, TMEM42, SF3B2, CCS, EFNA3, TRNP1, PIK3R4, PUM1, EPHA3, NOTCH1, RBM27, SHOC2, PDE1C, LLGL2, ARL6, DDX21, ZNF766, TUBA1B, RANBP6, DCBLD2, SLC12A2, SPG11, GPS2, BASP1, FCHO2, DHRSX, OSBPL8, PIGU, MINK1, PCNX3, GLOD4, FAM199X, SLC35A3, SDHB, ADAP1, MICU3, HLA-A, RICTOR, SUN1

Column: mmc3.xlsx-topmarkergenes1-Unnamed_7
Caption: (Figure 5A), assigned on the basis of the expression of well-defined markers (Figure 5B, **Table S5**)  Table S5. Single-cell RNA-seq analysis, related to Figures 5 and 6
Genes (984): CD44, PHPT1, NEDD4L, GABRG3, TPM3, ANGPTL1, RASSF4, CABP5, SV2A, ESPN, YBX3, SPP1, ARID5B, VXN, MCC, RAB3A, PARP1, LITAF, BASP1, EPHA7, FAM161A, H1-2, CHD5, TSC22D4, DGKI, GPM6B, BBC3, LHX4, CD63, CEBPB, LIMA1, MDM2, KCNB2, ATP1A2, LMNA, SOX2, PLTP, SH3KBP1, ZDHHC14, APOE, SPC25, NTRK1, RARRES2, FILIP1L, TRIOBP, MDK, RORB, GRIK1, MYL4, SELENOM, MYT1L, RGS4, SPOCK3, LAPTM4A, NANOS1, MRPS6, TMEFF2, PTPRZ1, BTG2, RAB13, CSRP1, RYR3, VASN, HMMR, CREG1, CLSPN, BNIP3, BIRC5, SLC16A3, FLRT2, CAMK2N1, NMB, ATP5MC1, NQO1, NEK2, NKAIN4, CNIH2, OPTC, CRABP1, ACTB, RGR, RBP3, GNAI1, BCAT1, IGFBP7, TMEM196, SPOCK1, IMPG1, PTPRO, TMEM176B, IGFBP5, CYBA, LONRF2, FOXN3, MFAP2, RXRG, DCC, DCBLD2, DOCK10, EMP3, DUSP4, CSRP2, ENO1, CPLX4, BUB1, EBF1, RAX2, SERPINI1, BICDL1, SDCBP, RS1, NPAS4, GNAT2, TACR3, FZD5, EIF4EBP1, MYL9, CHRNA4, ZHX1, BHLHE40, CKAP2L, FGF13, FAM171A2, RHO, HES6, CADPS, GAPDH, ANKS1B, RALYL, HRC, PMEL, LAMP5, MT2A, CRABP2, CYSTM1, AEBP1, TSPO, SPINT2, SAMSN1, MPP4, APBB2, GATB, EPHA10, BMP7, ESRRG, FEZF2, WWC1, C12orf75, TOP2A, PCP4L1, OBSL1, PPP1R14B, DSP, PLP1, PCDH8, HSPB1, NOS1AP, HYCC1, HPCA, DOK5, PCP4, SH3BGRL3, SNX10, MGARP, PPEF2, SLC2A11, CA2, GNAO1, SOX4, ATP1B1, ARC, IGSF21, RAB6B, NRXN2, NGFR, RTBDN, ST18, PLPPR4, WEE1, MAP4, ANK3, CELF4, ELN, COL11A1, CACNA1A, CAMK1D, GNGT1, DIXDC1, GNG3, FABP7, FYN, NAV2, CALY, PCDH9, SLITRK6, RAB11FIP4, TENT5A, SAT1, GTSE1, CCND2, SFRP1, ASS1, CNKSR3, FAM135A, NDUFV2, NR4A1, CDK14, RD3, EPHB2, ITM2A, CD151, GUCA1A, COL9A1, GNAS, KRT18, RLBP1, STMN4, CA10, ITGB1, HSPH1, SNTG1, GAS2L3, SAMD11, PSAT1, DACH1, DUSP16, P4HB, DDIT3, COL1A2, RNF152, TENM4, ANXA1, CXXC5, CLMB, GNB1, GUK1, QKI, MYO10, CTXN1, SRI, IGF1, METRN, PLPPR3, HES5, CACNG3, VGF, ASCL1, CLU, RIMS1, VSX1, PHLDA3, MCAM, DCT, RUNX1T1, ISYNA1, CCDC136, FZD1, BAMBI, KIF11, ARF4, RTN1, LHFPL6, FOS, DIPK1C, MIS18BP1, OGFRL1, SQSTM1, S100B, BICD1, MLLT11, PLXNA2, PKIA, SYT11, RGS9, SLC3A2, MAPK10, RDH12, TGFB2, NCS1, TMEM178B, TUBA4A, NTRK2, NAV3, LINGO1, CYP1B1, KIFC1, NINJ1, S100A13, LIX1, SPINK4, TNR, LRRC7, EFNA5, GNAI2, THY1, FRRS1L, PCLO, NBL1, TUBB2A, ONECUT1, RTN4, RAX, PMEPA1, PPP1R15A, VCAN, TMEM215, AKAP9, TUBB4A, RASSF2, FLNA, LAMP2, GABRG2, PEX5L, ATF3, NCKAP5, KCTD16, GSN, LRATD2, SERF2, MAP1B, PTN, TLE4, ISL1, GNB3, NPR3, ITGAV, SIX3, TPPP3, FBLN1, LGALS3BP, ONECUT3, ZNF804A, TMEM176A, CPAMD8, SLC29A4, PTTG1, SLC12A5, OLFM3, ABCC5, ANXA5, ZEB2, KIT, NRN1, COL18A1, ITM2C, ELMOD1, ZFP36, SNTB2, CTNND2, TTC9B, TRIB3, TPD52, COL9A2, IER5L, COXFA4L2, FXYD1, NRXN3, TAFA4, AANAT, ROM1, SYTL2, DHRS7, PAX6, SH3BP5, MKI67, DCAF1, SPARCL1, TMEM132A, F3, GNB2, RGS7, TIMP3, DPYSL3, LHX3, ATP2B4, HSPA1A, TBC1D1, LNP1, GCHFR, SLC2A1, LUZP2, MGST1, COTL1, KDR, PRDX6, TSPAN4, SERPINF1, FHL1, MYL6, PCP2, GRIA3, ANLN, COLEC12, PON2, NUSAP1, STRA6, C1R, NSF, SLC32A1, CDC42EP3, HES1, COL9A3, ELAVL3, TMEM98, SEMA3E, PDE6C, NEIL2, TF, ANK2, RD3L, FTH1, PVALB, CRMP1, WIF1, SLC24A2, CST3, PALMD, PTPRG, ENHO, PTGDS, NDRG4, CACNG7, FKBP10, ATP1A1, PDC, KLF10, CCNA1, SHD, HSPA12A, NBEA, TPT1, GNAZ, SCG3, UNC119, AURKA, KIF23, UCHL1, TFAP2B, MXD3, GNG11, PAG1, MAL2, NME1, ILDR2, PDE6A, CADM3, MGAT5, UBE2T, C14orf132, PCSK2, PSD3, NRSN1, PYGL, PROX1, SAG, HHATL, EVA1B, PRKCA, SH3GL3, DMKN, NOL3, CD81, MYO6, SLC16A8, MEIS2, HILPDA, NR2E3, CLTB, RCN1, ADCY2, C11orf87, EFNB2, PALLD, VOPP1, FSD1L, REEP6, TPM4, NR2F1, SLC22A17, STMN2, VSTM2B, SCRT2, FXYD3, LRRN1, TSPAN13, ATP6V0E1, TRNP1, ACSL3, ESRRB, ADAMTS1, CABP2, PIMREG, RHOBTB1, SPRY2, CDH23, RBFOX2, HS6ST3, FSTL1, TPX2, MT-CO1, TMEM65, SERPINH1, TPD52L1, PRSS23, DKK3, MAN2A1, CXCL14, CABP1, ADD2, TFAP2A, APP, LMOD1, ITM2B, PDE4B, TRPM3, SOSTDC1, GRIA4, ARR3, XRCC4, ID3, NPC2, CDCA8, IGFBP6, PMFBP1, EGR2, EGR1, STXBP5, GABBR2, MCL1, NSG1, SEMA5A, ST3GAL5, KIF5A, LTBP3, KIF5C, BEX3, VKORC1, CHRNA3, CELF5, CCDC88A, NCAM1, EDIL3, C1QTNF3, SYNE1, NUF2, H4C3, VIM, ZMIZ1, PRDM8, SOX8, OPN1MW, CEP85L, ZNF385D, B3GAT2, WWTR1, VAT1L, CFI, SOX9, CDON, FAM107B, AAMDC, GADD45G, RETREG1, CRYAB, SSTR2, CAMK2N2, RHOC, NTRK3, IMPG2, TENM2, SRCIN1, DCLK1, CC2D2A, AEN, TNNI1, BAG3, LMO4, NEGR1, IGFBP2, CNN3, RPL37, NREP, CMIP, NRL, TMOD1, LIN7A, MAK, FRMD3, VSTM2L, DNER, GRID2, TRMT9B, TAC3, CYP26B1, PLXNA4, CCN1, TANC1, TOX3, CPLX3, EPHA4, NT5C3B, TROAP, LYPLA1, CNGB3, TRPM1, S100A6, KIF20B, GNG2, NFIA, BLVRB, PTPRD, ASAH1, SDF2L1, MMP16, SOBP, GPR160, FBN1, THSD7A, HSP90B1, UQCRH, GNAT1, LAP3, PRXL2A, ATOX1, NAV1, ZBTB20, CRYBG3, DIO3, ACKR3, NCAPG, GPNMB, FJX1, CEBPD, EZR, STC2, NR2F2, RHOD, FSCN1, MSN, ASPM, PDE6G, FABP5, NRIP3, EFEMP1, STAC2, TYMS, CLIC1, PPA1, SNCB, MAB21L2, RDH10, GABRA1, CHGA, ZFP36L2, LSAMP, ZNF804B, CENPF, FGF12, DRD2, GNGT2, MDGA2, KCNH5, MOB3B, ID1, MEST, SLC44A1, TUBB2B, DOK6, GLUL, GRIK2, CAST, GRM6, CYP26A1, RBP1, NFIB, CD24, SLAIN1, P4HA2, ASNS, TBX2, CHCHD10, CA9, TAPT1, IER3, THRB, TUBB, ALDH1A1, NME4, CALD1, SLC24A1, PHACTR1, TULP1, KHDRBS3, CXCR4, MARCKSL1, STK24, TCF4, RBP4, LBH, SLC17A7, MALT1, JPT1, TNFRSF12A, NAALAD2, ZFHX3, MTTP, TIAM1, SFRP2, JAKMIP2, AKAP12, MLXIP, PHLDA1, C1QL1, ROBO2, ADGRL3, PDE6H, CTTNBP2, GULP1, EYS, GPX3, ACTG1, KIF21A, LGR4, PEG10, CPNE4, NHLH2, PCDH17, MAGED1, ZFHX4, EEF1A2, NUPR1, SORCS1, NRXN1, GUCA1B, CDC42EP4, DCX, SESN3, FXYD6, ASAP1, FAM131C, MFAP4, QDPR, NDC80, TIMP1, NFIX, ID4, TMEM47, MAPT, ASMTL, TUBA1B, CLUL1, PPP1R1A, GUCY1A2, ESAM, BTG3, IER2, UACA, COL19A1, SACK1D, FSD1, TSHZ2, GALNT7, ARHGAP26, NETO1, PGK1, SLC5A3, DBI, CCN2, IFT57, CRB1, TAGLN3, S100A11, LGI4, LGALS3, VWA1, PLAAT3, SIX6, TMSB15A, BEX1, BEX5, IGFBP4, ANXA2, RPS27L, CACNG8, FGFR1, ADD3, SYBU, RHOBTB3, TMSB10, LTBP2, SOX11, CCND1, TAGLN, SNCG, PIP4P2, SYT4, KRT8, LRRN3, SEMA6D, CP, DKK2, CACNA1C, CDHR1, LRRC39, HS6ST1, HMX1, DDR1, TLCD3B, UNC5B, OAF, COL8A1, GADD45A, CAMK4, GAD2, PLAAT1, KLHL5, SAMD5, CAV1, LRRTM4, SGO2, TAGLN2, LHX2, CEND1, FOSB, CD99, CHPF, GUCA1C, GNG13, CD9, SOCS2, NEUROD4, KCNJ3, PKD2L1, ITGB8, NPTX1, VSX2, FLT1, TAFA3, JPH4, NPTX2, MAFF, AFF3, PCSK1N, SLC1A6, NOVA1, TKT, DST, NXNL1, MAP2, FBLN2, VEGFA, PTH2, SEZ6L, PRELID2, SBK1, C1S, KCNK1, WASF1, HES4, CDK1, DPYSL2, PLCXD2, PHYHIPL, THSD7B, P4HA1, ERC1, PRSS35, CRYM, EEF1D, NRP1, SRGAP1, ENPP2, TUBA1A, DPF1, PAK5, SMPD3, TTR, HLA-A, TTYH1, VTN, SLC4A10, GUCY1A1, NICOL1, PRKCB, GNG5, ZIC1, PCDH7, DAPL1, KNL1, APC, FRZB, SPARC, RHOB, CKS2, ABLIM1, MIDN, KIF4A, PLEKHB1, B2M, ATF5, KCNMA1, PLCXD3, UQCC2, HLA-E, LYPD1, LY6H, PRDM13, PHGDH, ARL4C, GPR85, FAT1, NUDT4, SNCA, TMSB4X, NDNF, KIF15, SELENOP, SRSF9, EBF3, FTL, SMOC2, ARHGAP18, CREB5, KIF2A, ONECUT2, FAIM2, COL2A1, FNBP1L, JUNB, TACC3, HLA-C, ZFP36L1, SHANK2, CHRM3, KCNV2, PLOD1, GAS1, SH3GL2, SLC1A3, CALB1, SYNPR, UNC13A, GADD45B, PCDH11X, HLA-B, DOCK4, ACTN4, NSG2, FAM162A, FEZ1, HSPA5, FGF9, SEMA6A, SERTAD1, RRAD, VSTM2A, RAMP2, IFITM3, JUN, IGLON5, SESTD1, RGS16, CEP170, SPAG4, CKAP2, CNTNAP2, DNAJB1, CENPE, PBK, STRIP2, REEP2, MEF2C, PRCD, GRIA2, PLXDC2, NES, GPR37, BTBD8, TUBB6, SOX6, DAB1, LANCL3, MGAT4C, CNTN4

Column: mmc3.xlsx-topmarkergenes2-Top_marker_genes_for_each_of_the_4_cell_clusters_identified_in_756_MYO7A_cells
Caption: (Figure 5A), assigned on the basis of the expression of well-defined markers (Figure 5B, **Table S5**)  Table S5. Single-cell RNA-seq analysis, related to Figures 5 and 6
Genes (513): GALNT1, ANKRD33, TPT1, NCOR2, VIM, BTBD8, AKAP9, SERPINF1, PLCB4, SLC12A5, GPM6B, CDHR1, LAMP5, TIMP1, PRDM8, ATP1A1, PLAAT1, PHLDA1, GUCA1B, TUBB2B, TULP1, LGI4, APC, LIN7A, PRXL2A, HES5, LRRC7, H1-2, SAMSN1, MAP2, DIPK1C, ZFP36, KCNV2, CRABP1, GRM6, SOX2, COL19A1, PEX5L, RIMS1, CTNND2, UQCRH, FAT4, NSG1, RXRG, CLCN4, ZNF804A, IGSF21, HCN1, GADD45B, CDC42EP4, FRZB, WFDC1, SORCS1, ADAMTS1, NSF, ZEB2, LIMA1, NEDD4L, PARP1, FHL1, GNAT2, RIMS2, HSPB1, SAMD7, GNGT2, NKAIN4, SNTG1, COL18A1, NEIL2, TMEM98, AKAP12, NREP, P4HA1, HES4, SPRY2, RHO, PDC, CYP26B1, JUNB, THSD7A, SERPINI1, EDIL3, MEGF9, CABP2, ST18, MPP4, LRRN3, OAF, EPHA7, EFNB2, TAFA3, NFIX, IGFBP2, SERTAD1, CXXC5, ANKRD33B, LAMP2, NOVA1, TMSB10, IGFBP5, GJD2, PDE6H, CELF4, ATP6V0E1, NBEA, MAP1B, TTR, NUPR1, CD63, DCAF1, MYL6, CAMK4, KIF21A, FAM89A, METRN, NFIB, EGFLAM, COL9A2, CYSTM1, NUDT4, VXN, VSX1, ARHGAP18, CCDC136, NTRK3, DKK3, SLC44A1, LMO4, ARR3, COL2A1, RAX, PCP2, SH3GL2, FOXN3, RUNX1T1, LHFPL6, KDR, KCNB2, GPR37, FXYD1, MYL4, ISL1, ARL4C, NPTX1, PRELID2, RAMP2, ATCAY, SOX4, UQCC2, APOE, CRB1, SPOCK1, EEF1A2, JUN, NRN1, PCDH7, GRID2, WWC1, VSTM2A, SEMA3E, GADD45A, ACTG1, RASSF4, DBI, SOX9, GNG13, CCND1, TPD52, GUCA1C, GLUL, MEIS2, TTYH1, PBX3, UCHL1, FRMD3, SAG, PRSS23, SDCBP, HSPA5, SCN2A, TAPT1, CHCHD10, NDNF, SPECC1, CHRNA3, GPX3, CYP26A1, FTH1, HYCC1, CAV1, SLC2A1, FSD1L, COTL1, ANXA5, ANGPTL1, ENO1, HES6, GNB1, CPLX3, KCNMA1, NPC2, MYO10, FEZ1, KIF5C, ITGB8, ID2, APP, GADD45G, CABP5, PDE6A, MCL1, RTN4, B2M, CLU, PRSS35, VOPP1, DST, NES, SERF2, SNTB2, PTN, LMOD1, CRYBG3, LY6H, NRXN1, CREG1, REEP2, GNB3, TSC22D4, LIX1, DHRS7, CD24, ZFP36L2, RHOBTB3, CP, TTC9B, MATK, TLCD3B, KCTD16, XRCC4, NGFR, ZFP36L1, CD44, FOS, MAP4, STMN4, ANK3, TUBA1B, MCC, C1QTNF3, SLC17A7, ACTB, IMPG1, FNBP1L, ID3, PGRMC2, DOK6, DAPL1, BEX1, RCOR2, FABP5, SRGAP1, IER2, TUBA4A, ESPN, PLXDC2, RGS11, FXYD6, MAK, IMPG2, SRI, HES1, SAT1, TNFRSF12A, TRNP1, PTGDS, PRCD, BEX3, C11orf96, NPVF, EGR1, SLC1A3, RARRES2, SOX8, PTH2, FABP7, DCBLD2, IFITM3, COL11A1, GNAO1, NOS1AP, IER5L, MLXIP, MAOA, NXPH4, PCP4, CRABP2, PALMD, FAM107A, EGR2, SFRP2, HSP90B1, ADM, PKIA, CCDC88A, UNC119, CABP4, SYT4, PDE6C, NRXN3, RASSF2, NDUFV2, TF, ARMC9, PLAAT3, CHGA, OGFRL1, RBP1, GATB, TMEM196, UBAP1L, ATP2B4, GAPDH, ID4, SSTR2, QDPR, REEP6, TUBA1A, CEP170, STAC2, SLC24A1, LGR4, CLMB, PPEF2, GRIA2, MEST, EYS, GUK1, RCN1, GNG5, ACTN4, HEG1, LRRC39, RD3, SELENOP, SLC6A6, RRAD, NANOS1, SCG3, ROM1, SPINK4, LBH, CNN3, KIF2A, HPCA, COXFA4L2, MAFF, CRYAB, BNIP3, TAFA4, TM7SF2, ITGB1, PLP1, NR2E3, B3GAT2, OBSL1, FAM161A, EPHB2, KLHL8, LHX4, MFAP2, DNAJB1, DPYSL3, BTG2, LHX2, RGS9, SPARC, CPLX4, ATF3, NRP2, ROBO2, RHOC, GNAS, CADM3, MT2A, S100A13, GSN, RDH12, TAGLN3, WIF1, PYGL, DHRS11, SLC24A2, CFI, FAM162A, GPR160, NPTX2, PLPPR4, RBP3, CCND2, MDK, TMSB4X, PARD6B, GNAI2, TIMP3, EMP3, GNAT1, LAPTM4A, TMEM176B, STMN2, IGF1, ITM2B, RLBP1, THRB, GABRA1, IFT57, PPA1, NME1, RDH10, CAMK1D, CA2, LITAF, FTL, ATP1A2, KIF5A, ADCY2, CNGB3, RTBDN, PDE6G, RHOBTB1, TOX3, PAX6, ITM2C, MAPT, BICDL1, PLEKHB1, TGFB2, YBX3, FOSB, SYBU, KCNH6, SYNE1, HMX1, PRDX6, NINJ1, PALLD, HLA-A, RD3L, RHOB, NRL, MTTP, LGALS3, SLC4A10, NEUROD4, NEGR1, CCN1, CA10, COLEC12, PMEPA1, CRYM, PTPRD, GUCA1A, CLUL1, MAP1LC3A, PROX1, OPN1MW, EEF1D, CAMK2N1, C14orf132, MYO3B, ISOC1, RAX2, HSPA1A, RS1, CRMP1, DCLK1, PON2, GABBR2, CD81, SAMD11, TP53BP2, MGARP, F3, TAGLN2, GUCY1A1, GNGT1, TMEM215, VTN, SIX3, VSX2, CADPS, FLT1, GNB2, PPP1R15A, LYPLA1, SPP1, GAS1, RPS27L, ECHDC2, H4C3, DDR1, LAP3, CEBPD, CD9, CC2D2A, PRKCA, NETO1, PCLO, KHDRBS3, TLE4, ATP5MC1, FXYD3, RABL3

Column: mmc3.xlsx-topmarkergenes2-Unnamed_7
Caption: (Figure 5A), assigned on the basis of the expression of well-defined markers (Figure 5B, **Table S5**)  Table S5. Single-cell RNA-seq analysis, related to Figures 5 and 6
Genes (511): GNAT2, RXRG, TUBA1B, LAPTM4A, ADAMTS1, S100A13, IGF1, LAMP2, GNAS, LHFPL6, CRABP2, SPOCK1, LRRC7, PTH2, RDH10, GABBR2, REEP2, FAM89A, TMEM215, BICDL1, ATCAY, B3GAT2, TMEM98, CELF4, HES5, LHX4, CLMB, GUCA1B, SERTAD1, GABRA1, HCN1, ROM1, ITM2C, MAK, MT2A, DBI, NPTX1, CYP26B1, CADPS, ISOC1, GADD45A, TUBB2B, CAMK4, COXFA4L2, GNG13, ID4, SOX4, LY6H, PEX5L, CRB1, CLCN4, TP53BP2, PBX3, GJD2, PROX1, MGARP, EPHB2, ID3, WWC1, MDK, NES, PDC, HSPA1A, KIF5C, CYSTM1, HSP90B1, CD9, ARL4C, TMEM196, SRI, KCNMA1, COL9A2, KLHL8, SPRY2, RHOBTB1, AKAP12, PHLDA1, SAMSN1, EGR2, MCL1, RGS9, RIMS2, PRSS23, SNTB2, NUDT4, FABP7, PCDH7, H1-2, RHOC, GRID2, GADD45B, PLCB4, TAFA3, TLCD3B, PYGL, RD3, LMOD1, GNGT1, NPTX2, SLC4A10, KCNH6, MAFF, FRZB, SYBU, GATB, RARRES2, CEBPD, DKK3, COL2A1, FAM161A, MAP2, HES6, IMPG1, WFDC1, LHX2, CREG1, OBSL1, ATP5MC1, CLUL1, PRCD, PDE6H, ECHDC2, GNAO1, KCTD16, EYS, ZEB2, TTR, B2M, EEF1D, IFITM3, IFT57, OAF, SPECC1, NEGR1, CEP170, NEUROD4, SERPINI1, CCND1, UNC119, NSF, CDC42EP4, SLC17A7, SLC12A5, GPR37, GUCA1A, SSTR2, GLUL, SAMD11, CLU, ENO1, TULP1, VSTM2A, MYO3B, DOK6, CNN3, PRSS35, FNBP1L, SNTG1, SLC1A3, RS1, DHRS7, VSX1, RLBP1, PKIA, APOE, PALLD, RBP3, NINJ1, COLEC12, RBP1, RASSF2, NKAIN4, FEZ1, VXN, COL18A1, LGR4, CAMK2N1, STMN4, PPEF2, LIX1, PTGDS, C14orf132, PCP2, CABP2, SOX9, ZFP36L2, MAP4, LYPLA1, BTBD8, ST18, LAMP5, CRABP1, ANXA5, CCN1, SAG, ID2, MATK, TMEM176B, NRP2, TUBA1A, FTL, NRXN3, RASSF4, MYO10, NDNF, ANKRD33B, TNFRSF12A, SPINK4, GAS1, TSC22D4, ANGPTL1, SLC6A6, COL19A1, LAP3, TPD52, TAFA4, PRDM8, NCOR2, MFAP2, FHL1, UQCRH, UBAP1L, ATP6V0E1, ISL1, FOS, TUBA4A, TM7SF2, LIMA1, OGFRL1, PALMD, SLC24A1, NME1, CRMP1, PRKCA, ANKRD33, SCG3, NFIX, CHRNA3, TGFB2, DHRS11, TAPT1, SEMA3E, EEF1A2, SLC24A2, TLE4, APP, PDE6C, VIM, NEDD4L, RTBDN, NRL, LMO4, RRAD, MAP1LC3A, ITM2B, TOX3, GPM6B, RHOBTB3, CCND2, GRIA2, SLC44A1, NETO1, NREP, PARP1, FAM107A, RDH12, GNAI2, DCLK1, FAM162A, GADD45G, CHGA, NOS1AP, PLPPR4, PLEKHB1, MPP4, NGFR, SELENOP, CAMK1D, CD81, CCDC136, PRELID2, LGI4, DAPL1, FABP5, IER5L, MEST, ITGB1, SOX8, PGRMC2, DCAF1, SYNE1, MAPT, LITAF, PPP1R15A, XRCC4, ATP1A2, REEP6, PLXDC2, SORCS1, TIMP3, MAP1B, MYL6, ARR3, HEG1, UCHL1, C1QTNF3, CABP5, PAX6, SIX3, VTN, WIF1, TTYH1, LRRC39, NOVA1, BEX3, GUK1, FXYD6, PLAAT3, CRYBG3, DCBLD2, CRYM, PLP1, QDPR, HSPA5, CABP4, PLAAT1, FLT1, TF, CP, FXYD3, TPT1, GUCA1C, DNAJB1, RABL3, P4HA1, CFI, GNAT1, IGFBP5, PRXL2A, PDE6A, HSPB1, CPLX4, SLC2A1, ANK3, CPLX3, ATP1A1, EGFLAM, NXPH4, MLXIP, DST, SDCBP, BEX1, SAT1, PON2, SCN2A, RIMS1, MEIS2, GNB2, ZFP36, NPC2, LGALS3, COTL1, F3, CD24, IGSF21, ACTN4, NPVF, RCOR2, NTRK3, EPHA7, ATP2B4, KIF2A, EDIL3, MYL4, TAGLN3, AKAP9, TRNP1, KIF5A, CNGB3, GPR160, NEIL2, CD44, FXYD1, HLA-A, GSN, YBX3, RAX2, PARD6B, RD3L, CA2, PRDX6, IER2, RHO, GNGT2, GNG5, NFIB, NRN1, KIF21A, CAV1, PPA1, ZFP36L1, TAGLN2, JUN, CCDC88A, NSG1, CA10, NDUFV2, VSX2, EGR1, ADM, THSD7A, STMN2, METRN, LBH, SAMD7, DPYSL3, MCC, FSD1L, NR2E3, HMX1, NANOS1, CYP26A1, TMSB10, GUCY1A1, ESPN, GAPDH, GALNT1, ROBO2, MAOA, HES4, SRGAP1, SERPINF1, FOSB, ARHGAP18, CHCHD10, RHOB, PTPRD, SOX2, RPS27L, APC, NBEA, NRXN1, PCP4, EFNB2, ADCY2, CADM3, SPP1, BNIP3, HES1, NUPR1, ACTB, FRMD3, MEGF9, GNB1, OPN1MW, KCNV2, TIMP1, ZNF804A, SPARC, SYT4, GPX3, KDR, RTN4, HYCC1, SFRP2, PCLO, RAX, PDE6G, TMSB4X, GNB3, STAC2, RUNX1T1, JUNB, CXXC5, RAMP2, C11orf96, FTH1, ARMC9, CTNND2, SERF2, CD63, DDR1, KCNB2, KHDRBS3, UQCC2, ATF3, PTN, CC2D2A, HPCA, IMPG2, ACTG1, CDHR1, BTG2, H4C3, SH3GL2, TTC9B, COL11A1, EMP3, PMEPA1, RCN1, FOXN3, LRRN3, DIPK1C, IGFBP2, VOPP1, LIN7A, ITGB8, THRB, MTTP, CRYAB, GRM6

Column: mmc3.xlsx-NRLonly-degs-207-Single_cell_RNA-seq_differentially_expressed_genes_between_control_versus_USH1B_NRL_cells
Caption: (Figure 5A), assigned on the basis of the expression of well-defined markers (Figure 5B, **Table S5**)  Table S5. Single-cell RNA-seq analysis, related to Figures 5 and 6
Genes (193): NCOA7, USP9Y, SGIP1, BEX3, ARF4, UBAP1L, VPS36, TXLNG, H2AC20, LBH, NEU1, BEX2, PKN2, MT-ATP6, USP11, RALGPS2, SOD1, TP53INP2, ITM2C, HMGN1, EPB41L2, PLCB1, TCEAL3, CTSD, CLUL1, AANAT, CD63, PRL, PPA1, TOMM7, EIF1AY, CABP4, SMS, RPL13, TCEAL7, RPL3, NASP, COMT, CNGA1, GOLGA8B, PTMA, ZNF253, TPI1, CEBPZOS, CEBPD, ZFY, MPP4, MAGEA12, TAGLN2, PTMS, GNGT1, PSMB1, SETD3, GLUL, RBBP7, PCLO, TCEAL4, HLA-A, FAM50B, FRYL, GUCA1B, FTL, H2AJ, RPS4Y1, RPS26, TCEAL2, SYAP1, CHCHD2, TMSB10, AKR1A1, WBP2, GNAS, DPP7, CST3, SAT1, R3HCC1, TMSB4X, RPGRIP1, PGAM1, NEDD4L, DDX3Y, NLRP1, TMEM244, B2M, BLVRB, NACA, APOO, RCVRN, EIF3G, NSMCE1, TIMM17B, PTP4A3, CADM2, UTY, TRIB3, GUK1, CSNK2B, CSAG1, ATP11C, DHRS7, MRPS18B, DMD, BNIP3, TPD52, PPEF2, WAPL, BEX4, MT-ND4, DAPL1, CWF19L2, NRN1, ADRB2, VDAC3, GAMT, PRDX2, SLC30A8, GNG5, PLPP2, RPL8, WEE1, CD47, FTH1, NXNL1, CTCF, UBB, DDX3X, RGS3, CDH2, TUT4, PDE6B, SERPINF1, PRDX1, LCORL, STC1, TCEAL9, PSME1, CLIC1, ARL6IP4, MYL4, MLLT11, AP1S2, RHO, LRRC34, TCEAL8, RPS4X, CLSPN, CDK16, HSP90AA1, TKT, TPM1, ANK3, RIMS2, SIRAL2, HSPA1B, GABRR3, MT-ND5, UNC13C, PRDX4, TUBB, TSTD1, TMEM54, MVP, LDHA, KIF2A, TOP1, GPM6B, ANO2, CEP290, MXRA5, BTBD8, EIF1AX, PIR, PRUNE2, MSMO1, PDE6H, UCHL1, EIF2S3, ATP6AP2, RACK1, DDAH2, JUN, PRDX5, POLR2L, STK39, HSPA1A, SSX2IP, MORF4L2, CPLX4, TLE4, SPINK4, BAG6, HLA-B, BEX5
